Gene lists read by software from the paper's tables and supplementary files (Rummagene). Names were converted to human gene symbols, whatever the organism studied; row order is not kept.

Genes (441): NPC2, RFX7, CLSTN1, MAN1A1, ATP6V1A, B4GALT1, F13B, CLIC1, EMILIN1, GDI2, C8G, CCT7, SPINT1, ARPC1B, C8B, B2M, GC, DBNL, LMAN2, ITIH3, PSMB2, APEX1, F2, CPPED1, ZYX, TPP2, TIMP2, SCPEP1, INHBA, GBP1, SERPINF2, SERPIND1, KNG1, ETF1, LGALS3BP, VPS26A, PGM2, APOBR, TPP1, CERT1, TXNRD1, RARRES1, HEXB, CD44, PLTP, COL5A1, LDHB, LRP1, MDH2, SPARC, CLU, GAA, G6PD, MGAT1, ALCAM, CD53, RAB5C, CD5L, IGK, PLOD1, PSMD3, PCOLCE, ACTR2, ALDOC, LBP, HCLS1, RARS1, PSMB9, PCBP1, ASAH1, FBP1, OCRL, DDB1, ADAMDEC1, C8A, C1R, FH, SELENOP, GOT2, CPD, APOA1, PYGL, APOB, MX1, SIGLEC1, APLP2, RRBP1, ANP32A, HK3, CPN2, IGL, DARS1, EEF2, RBBP4, PSMD13, PLEKHO2, PZP, PLG, IFI30, HPX, IGFALS, PLA2G7, PSAP, NPM1, MACROH2A1, ADAM10, CTSZ, HYOU1, ATP1A1, EIF4A1, MAPK1, GAS6, ORM2, DCN, YWHAZ, GCLC, BTD, C9, MYDGF, LMNA, CNDP2, ACE, RPL12, ST14, ARPC2, C1QA, LGMN, FGL2, MSR1, COPB1, RAN, PSMA7, SNX1, C4BPB, AP2A1, WDR1, PSMB10, SWAP70, PPT1, PON1, C2, A2M, PSMB3, SEPTIN9, AMBP, PEPD, APOE, C7, PSMA2, CHIT1, MYH9, NAGK, CLEC11A, GPI, LSP1, CFHR5, HP, DYNC1I2, SERPINB10, VAT1, SHBG, CD33, C5, ANPEP, APOH, EIF3I, LGALS7, EMILIN2, H3C15, BIN2, GDI1, P4HB, COL6A3, CAPZB, MAN2A1, CCL18, ACADVL, CXCL16, SEC23B, ENO1, ATRN, TLR2, AP2A2, TCP1, HK1, HSPH1, KHSRP, LMNB1, WARS1, C1QB, JUP, APOD, PLXDC2, IGFBP2, PGLYRP2, DNAJB11, COL3A1, DPYSL2, TWF2, FAH, CHI3L1, CTSC, F11, PLD3, FCGBP, ARHGAP18, SERPINA7, AEBP1, CAPN1, TCN2, ADA2, HTRA1, CTSB, CTSH, CORO1C, AHNAK, PSMA3, AP2M1, QPCT, PSMA6, PLAUR, ANXA1, SLC3A2, PGD, KARS1, CXCL5, ITIH1, C1QC, LRRFIP1, HSPG2, ECM1, FABP5, HABP2, SERPING1, DLD, PYGM, APOA4, HSP90AB1, PSMB6, ITIH2, LGALS1, SERPINA6, GLA, SEC23A, SERPINF1, CAPNS1, PFN1, PDIA6, WNK1, CXCL10, ICAM1, MARCKS, CAPZA1, TGFBI, IGF2R, NUCB1, CAPN2, MMP2, KLKB1, LYZ, FKBP5, TPT1, RBP4, AGRN, LUM, VSIG4, MAT2A, CST3, MERTK, PA2G4, COL1A1, HSPD1, C6, FUBP1, CSF1R, TUBA1B, CD84, ITGA5, FUCA1, ARHGDIB, KCTD12, POSTN, PSMD11, AP1B1, LTA4H, EEF1G, CFHR2, NQO2, RNPEP, SOD2, ACP5, SERPINB6, AZGP1, ITGAX, EPB41L3, VWF, MMP19, MBL2, FGA, PSMB4, CCT4, C4A, PGM1, LILRA3, PILRA, COPB2, SERPINA3, PSME1, COL6A1, NPEPPS, C4BPA, S100A8, DPP4, TALDO1, GLOD4, VNN1, PSMB1, STAB1, CCT8, ERP44, CPN1, ITGAM, GRN, LPL, GNB1, PECAM1, FABP4, TLN1, ISG15, CFB, AGT, ACTR3, SERPINA4, KPRP, APOA2, ATP6V1B2, SORT1, THBS1, IL1RN, GM2A, CAND1, SDF4, LRG1, YWHAQ, NID1, F12, SNX2, CASP14, XRCC5, NUCLEOLIN, TGM3, ILF3, VASP, ALDH16A1, PSMA5, CD14, FBLN1, ANP32B, CP, TF, UGP2, TIMP1, IDO1, CD163, CRP, DYNC1H1, EFEMP1, CLTC, DSC1, COL1A2, AFM, HLA-C, HDGF, GSN, MYL6, RAC2, ACTN1, COL6A2, C1S, SERPINB2, AHCY, LPA, SEMA6B, C4B, RNH1, SEMA7A, LAMP1, ANOS1, CTSS, VTN, TFRC, PSMB5, APP, HEXA, ACTN4, AHSG, ATP6AP2, HPR, FERMT3, TXN, CAT, YWHAG, ACBD3, GPNMB, APOL1, PROS1, CFI, GBA1, PTPN6, CAP1, COLGALT1, ACAA2, CPB2, TNFAIP6, CES1, PSME2, SFPQ, PLEC, PTGDS, PRPF19, EIF3G, LAMB1, SERPINE1, SERPINA1, MMP9, DSG1, MANBA, FBLN5, ME1, PTPRC, LILRB4, OLFML2B, ENPP2, SERPINC1, AARS1, PRDX1, PRKCSH, CFHR1, PLIN3, CORO1A, BLVRA
Column: 41419_2020_2438_MOESM1_ESM.xlsx-Table_S1-Gene_names
Caption: the Human Protein Atlas in the supernatant of at least one asc-MDM sample (Table **S1**)  Supplementary Tables S1-S5

Genes (19): CLEC11A, AMBP, LBP, LGMN, CSF1R, TGFBI, STAB1, IGF2R, FN1, EMILIN2, LPL, NPC2, TNC, FUCA1, MSR1, LMNA, LRP1, CD163, PLTP
Column: 41419_2020_2438_MOESM1_ESM.xlsx-Table_S2_asc_m2c-Gene_names
Caption: the Human Protein Atlas in the supernatant of at least one asc-MDM sample (Table **S1**)  Supplementary Tables S1-S5

Genes (7): FGA, CFB, HP, AGT, SERPING1, LGALS3BP, SIGLEC1
Column: 41419_2020_2438_MOESM1_ESM.xlsx-Table_S3_asc_m1-Gene_names
Caption: the Human Protein Atlas in the supernatant of at least one asc-MDM sample (Table **S1**)  Supplementary Tables S1-S5

Genes (82): F2, C4BPA, VNN1, F12, COL1A1, C7, ITIH3, PROS1, A1BG, APOB, CCL18, FBLN1, FGB, C4A, C2, SERPINA6, PGLYRP2, C3, APOA1, ORM2, CD5L, VWF, LUM, KCTD12, KNG1, C4B, CPN2, ITIH1, PCOLCE, ANOS1, C1QA, COL3A1, HPX, ITIH4, SERPINA3, AHSG, CFH, C5, SERPINF2, KLKB1, HSPG2, C8A, F11, TCN2, FGG, C9, SERPINF1, APOH, FCGBP, VSIG4, CRP, AZGP1, C6, JCHAIN, SERPIND1, ATRN, SELENOP, POSTN, MERTK, SAA2-SAA4, APOA2, CP, APCS, APOD, SERPINA1, FBLN5, IGFALS, ORM1, PON1, C8B, CFI, EFEMP1, C4BPB, COL6A3, ITIH2, C1QB, SERPINA7, OLFML2B, CPB2, C1QC, C8G, COL1A2
Column: 41419_2020_2438_MOESM1_ESM.xlsx-Table_S4_asc-Gene_names
Caption: the Human Protein Atlas in the supernatant of at least one asc-MDM sample (Table **S1**)  Supplementary Tables S1-S5

Genes (19): LMNA, NPC2, FUCA1, FCGR3A, TGFBI, FN1, LRP1, LGMN, IGF2R, LPL, PLTP, MSR1, AMBP, LBP, TNC, CD163, CLEC11A, EMILIN2, CSF1R
Column: 41419_2020_Article_2438.nxml--Gene_name
Caption: the Human Protein Atlas in the supernatant of at least one asc-MDM sample (Table S**1**)  Top 22 secreted proteins overexpressed in the secretomes of asc-MDM and m2c-MDM compared to m1-MDMAMBPCD163FN1LPLLRP1MRC(L)1PLTPTGFBITNCIGF2RCLEC11ACSF1REMILIN2FCGR3AFUCA1LBPLGMNLMNAMSR1NPC2STAB1 (FEX1)V2-17

Paper: PMC7171168
